Paper: PMC8295376
Gene lists read by software from the paper's tables and supplementary files (Rummagene). Names were converted to human gene symbols, whatever the organism studied; row order is not kept.

Column: 41598_2021_93971_MOESM1_ESM.docx-4-Gene
Caption: effect on LNCaP-AI proliferation, as it did on wild type and LNCaP-D proliferation (Figure **S1**)  Supplementary Information
Genes (5): GLI1, KLK2, PTCH1, RPLP0, SHH
